Paper: PMC8660102
Source: Rummagene, which extracts columns of genes from supplementary tables. Genes are given as human symbols even where the study used another organism, and not in the table's order.

Column: fphys-12-739485.nxml--Gene_name
Caption: a mitochondrial fusion marker (MFN2), and a mitochondrial biogenesis marker (TFAM) are listed in **Table 1**  PCR primer sequencesGAPDHFNDC5PINK1PARKINMFN2Drp1LC3BTFAM
Genes (6): MAP1LC3B, GAPDH, MFN2, FNDC5, TFAM, PINK1
